Paper: PMC11300789
Gene lists read by software from the paper's tables and supplementary files (Rummagene). Names were converted to human gene symbols, whatever the organism studied; row order is not kept.

Column: 41416_2024_2758_MOESM1_ESM.pdf-5-Up-regulated
Genes (19): AK4 ARRDC4 CEMIP CLGN ECE1 HMOX1 LIFR MEST MMP3 NLGN4X NME4 PGAP6 RBBP6 RHOB SBDS SKIL TXNIP VBP1 WDR1
